Paper: PMC11254815
Source: Rummagene, which extracts columns of genes from supplementary tables. Genes are given as human symbols even where the study used another organism, and not in the table's order.

Column: Table1.DOCX-0-Symbol
Genes (9): BST2, C1QB, EIF2AK2, GBP1, MYOF, PHF24, PLSCR1, TMEM123, TNFSF10

Column: Table1.DOCX-1-Label
Genes (33): C1QB, CEBPB, CREB1, E2F1, EIF2AK2, ELK1, ELK4, EN1, ESR1, FOXC1, FOXL1, GATA2, GATA3, GBP1, HINFP, HOXA5, JUN, MEF2A, NKX2-5, NR3C1, PLSCR1, POU2F2, PPARG, REL, SPIB, SREBF2, STAT1, TEAD1, TNFSF10, TP53, TP63, USF2, YY1
